Paper: PMC10541135
Gene lists read by software from the paper's tables and supplementary files (Rummagene). Names were converted to human gene symbols, whatever the organism studied; row order is not kept.

Column: media-2.docx-3-Marker
Caption: slides. Examples of initial constraints for the three datasets presented here are given in **Tables S3**  Table S1. Marker-to-phenotype correspondence in colon precancer and CRC atlas datasets.Table S2. Marker-to-phenotype correspondence in ovarian cancer dataset.Table S3. Examples of initial constraints for the ovarian cancer data.Table S4. Constraints, adjusted constraints, and convergence for the colon map data and CRC atlas data. GammaGateR was only fit on the subset of markers used in the paper for the CRC atlas
Genes (17): CD68, CDX2, ITGAM, MUC2, CGA, CD4, PTPRC, HLA-A, SMN1, CD8A, MUC5AC, OLFM4, PCNA, ERBB2, CD3D, FOXP3, SOX9
